Gene lists read by software from the paper's tables and supplementary files (Rummagene). Names were converted to human gene symbols, whatever the organism studied; row order is not kept.

Genes (5): TLR5, TLR3, TLR9, TLR8, TLR7
Column: jcmm0017-0713.nxml--TLR_target
Caption: in combination with cetuximab and irinotecan in patients with colorectal cancer (CRC) (NCT00719199) (clinicaltrials.gov). **Table 1**  Clinical trials including a TLR-based therapy in patients with different tumoursTLR-8TLR-7 TLR-8TLR7TLR5TLR8TLR3TLR9TLR2/4

Paper: PMC3823175
